Paper: PMC6016006 (part 2 of 5)
Source: Rummagene, which extracts columns of genes from supplementary tables. Genes are given as human symbols even where the study used another organism, and not in the table's order.

Column: Table_4.XLSX-miR-126-5p-Unnamed_3
Caption: Supplementary Table **S4**  Click here for additional data file
Genes (397): ADAM9, ADCYAP1, ADGRB3, ADGRG2, ADGRL3, AHCTF1, AIMP1, AKNA, ANKIB1, ANTXR2, AP1AR, AP3B1, ARL11, ARL13B, ARL4C, ARL5A, ARSK, ATAD2, ATXN1L, AZIN1, B4GALT4, BAIAP2L1, BCAP29, BCL11B, BCL2L2, BEND3, BICD2, BLTP3B, BPNT2, BRAF, BRWD3, BZW1, C11orf87, C1GALT1, C1RL, C21orf91, C2orf69, C5orf47, C8orf34, CACNB4, CADM1, CASK, CASP9, CAVIN2, CCNT2, CCP110, CD2AP, CD84, CDCA7, CDH9, CDK19, CEMIP2, CEP170, CEPT1, CFAP418, CHIC1, CHM, CHMP5, CHRNA5, CHST7, CILK1, CLASP1, CLCN3, CLDN22, CLEC1A, CNOT4, CNTN1, CNTN4, COBLL1, COL11A1, COLEC12, COMMD10, CPEB4, CRCP, CSF1, CXXC4, DAB2IP, DAPP1, DCAF10, DCDC2, DCLK2, DCX, DDIAS, DENND1B, DGKB, DICER1, DLAT, DLG1, DLK1, DMXL1, DNAH5, DNAJB4, DPPA4, DSC2, DYRK2, E2F7, EDA2R, EFCAB11, EFCAB7, EGFL6, EIF3J, EIF4A2, ENOX2, EPHB1, ERBIN, EREG, ERGIC2, ESRRG, ETV1, EXOC5, EYA1, EYA4, FAM120A, FAM135A, FAM168A, FAM199X, FAM8A1, FAXC, FGFR2, FLRT2, FPGT, FRYL, FSD1L, FXN, GABRA4, GABRA5, GABRB2, GASK1B, GATA3, GINS1, GLE1, GNE, GOSR1, GPBP1, GPBP1L1, GPR88, GRIA2, GRIK2, GRIN2A, HDAC4, HECTD2, HECW2, HELZ, HIPK3, HMGB1, HMGXB4, HNMT, HOXA13, HOXB2, HOXB5, HOXB6, HOXC8, HPS5, HS3ST3B1, HSPB8, IDS, IKZF2, INPP5D, ITGB6, JARID2, JPH1, KAT2B, KBTBD6, KIRREL1, KL, KLF17, KLHL32, KMT2A, KPNA4, KRAS, L2HGDH, LCORL, LDLRAD2, LOX, LRCH2, LRRC3B, LRRC8D, LYPLA1, MACC1, MAN1A1, MAP3K2, MAP3K7, MAPK10, MAT2B, MBLAC2, MBNL3, MBTD1, MCHR2, MDM4, MEX3A, MFAP4, MGAT3, MGP, MIB1, MINDY2, MITF, MLLT10, MLPH, MMP16, MMRN1, MMS22L, MOG, MPP7, MR1, MSR1, MTAP, MTCH2, MYBL1, MYEF2, MYT1, NAA50, NAT1, NCALD, NDUFAF3, NDUFS1, NF1, NFAT5, NFIB, NFS1, NFXL1, NHSL1, NLGN4X, NOVA1, NPAS2, NR3C1, NSUN7, NUDT12, NXT1, ODAPH, ODR4, OR51E2, PANK3, PDE7B, PDGFD, PDLIM5, PEX13, PEX3, PGC, PHLPP1, PI15, PIKFYVE, PIP4K2A, PKIA, PLAG1, PLCB1, PLEKHB2, PNN, PNRC1, POF1B, POLK, PPIL6, PPP1R10, PPP1R1C, PPP6R3, PRAMEF1, PRAMEF13, PRKCA, PRKX, PROCR, PTGS2, PTPN12, PTPN14, PTPN4, PTPRB, PWWP2A, QRSL1, RAB11FIP2, RAB30, RAB3IP, RAB8B, RABGEF1, RABL3, RALGAPA1, RALGPS2, RAPGEF2, RASEF, RBM19, RBM26, RBM41, RBM46, RCOR3, REEP5, REV3L, RFTN2, RFX4, RGS18, RGS4, RGS5, RHOBTB3, RINL, RORA, RSBN1, RXFP1, S1PR3, SAMD8, SAMSN1, SCAP, SDE2, SEC61A1, SEMA6D, SGPP1, SHISA3, SHISAL1, SLC25A53, SLC26A7, SLC2A13, SLC35A3, SLC35A5, SLC41A2, SLC49A4, SLC7A2, SLFN5, SLIT2, SMIM14, SNCA, SNRPN, SNURF, SOCS6, SOX13, SPAST, SPATS2L, SPOUT1, SRD5A3, SREK1IP1, SRFBP1, SRRM1, SRSF12, SSBP2, SSX2IP, ST8SIA3, ST8SIA4, STEAP2, STK17B, SULT6B1, SYAP1, SYNPO2, SYT10, TBC1D15, TCF12, TCFL5, TCHH, TET2, TFPI, TFPI2, TGFBR1, THEMIS, TIPE3, TLCD4, TMED7, TMEM182, TMEM266, TMEM33, TMEM41B, TMEM50A, TMTC1, TNKS2, TOR1AIP2, TRAF3, TRAF6, TRDN, TRHDE, TRIM8, TRMT9B, TRPS1, TSC22D4, TSHZ3, TTC7B, TTF2, U2SURP, UBE2W, UPRT, USP47, UTRN, VAPA, VEGFA, VGLL3, VPS13A, VPS13C, WASHC4, WDHD1, ZBTB41, ZBTB6, ZBTB8B, ZC3H12B, ZC3H6, ZC3H7B, ZDHHC15, ZFHX4, ZFR, ZFY, ZIC2, ZNF10, ZNF148, ZNF566, ZNF624, ZNF695, ZNF777

Column: Table_4.XLSX-miR-29a-3p-Table_S4-3_Consensus_target_genes_of_miR-29a-3p_were_summarized_by_3_different_target_prediction_algorithms
Caption: Supplementary Table **S4**  Click here for additional data file
Genes (970): AAR2, ABCB6, ABCE1, ABHD18, ABHD4, ACVR2A, ACVR2B, ADAM12, ADAM19, ADAM22, ADAMDEC1, ADAMTS10, ADAMTS12, ADAMTS14, ADAMTS17, ADAMTS18, ADAMTS19, ADAMTS2, ADAMTS3, ADAMTS6, ADAMTS7, ADAMTS9, ADHFE1, ADSL, AEN, AFAP1L1, AGO1, AGO3, AGR2, AICDA, AIFM2, AK4, AKAP19, AKT2, AKT3, ALKBH8, ALS2, AMER1, AMMECR1L, ANK3, ANKEF1, ANKRD13B, ANKRD13C, ANKRD52, AP1G1, AP4E1, AQP2, AR, ARF5, ARHGAP36, ARID1B, ARK2C, ARL17A, ARMC8, ARPC2, ARRDC3, ARRDC4, ARSB, ARVCF, ASAP2, ASB12, ASIC1, ASPHD1, ASTE1, ASXL3, ATAD2B, ATG16L2, ATG9A, ATM, ATOSA, ATP10A, ATP10D, ATP11B, ATP2A2, ATP2B1, ATP6V1A, ATXN1, AUNIP, BACE1, BACH2, BAIAP2, BAK1, BCL11A, BCL11B, BCORL1, BDKRB2, BIRC2, BLMH, BMAL2, BMF, BRD3, BRINP1, BRWD1, BRWD3, BTBD10, BTG2, C10orf67, C11orf87, C1QTNF6, C1orf21, C2orf68, C9orf72, CALCB, CALCR, CALM3, CAMK1D, CAMK4, CAMKK2, CAPRIN2, CASP8, CAV2, CBX5, CBX6, CCDC117, CCDC138, CCDC146, CCDC38, CCN4, CCNJ, CCNL1, CCNL2, CCNT2, CCNYL1, CCSAP, CCSER1, CCSER2, CD80, CD93, CDC23, CDC42, CDC42BPA, CDC7, CDCP2, CDH8, CDK16, CDK6, CDKL2, CEACAM1, CEACAM6, CELF1, CEMIP, CENPB, CENPS-CORT, CEP41, CEP68, CEP76, CEP85L, CEP95, CFAP57, CFAP69, CFL1, CFL2, CHFR, CHIC2, CHRFAM7A, CHRNA7, CHRND, CHSY1, CIDEC, CILP2, CLCN5, CLDN1, CLEC2D, CLEC2L, CLEC3A, CLEC7A, CLK2, CLMN, CLOCK, CMPK1, CMYA5, CNKSR3, CNOT1, CNOT6, CNTN5, COG4, COL11A1, COL15A1, COL19A1, COL1A1, COL1A2, COL21A1, COL22A1, COL25A1, COL27A1, COL2A1, COL3A1, COL4A1, COL4A2, COL4A3, COL4A4, COL4A5, COL4A6, COL5A1, COL5A2, COL5A3, COL6A3, COL7A1, COL8A1, COL9A1, COMMD2, COMMD7, CORT, COX7A2L, CPEB3, CPS1, CPSF7, CREB5, CRISPLD1, CSGALNACT2, CSPG4, CSRNP2, CTC1, CTDSPL2, CTNNBIP1, CTSO, CUEDC1, CX3CL1, CYB561D1, CYCS, CYP4F3, DAAM1, DAB1, DAZL, DBT, DCAF12, DCAF12L1, DCP2, DCUN1D4, DCX, DDI2, DDX21, DDX3X, DDX3Y, DDX5, DENND1B, DGKD, DGKH, DIAPH2, DICER1, DIO2, DIP2B, DIP2C, DIXDC1, DLG2, DLGAP2, DMRTB1, DNAJB7, DNMT3A, DNMT3B, DOLPP1, DOT1L, DPYSL2, DPYSL5, DRD1, DRP2, DTX4, DYNLT1, DYRK2, E2F7, EDNRB, EFNA5, EHD2, EHMT1, EIF2S1, EIF2S2, EIF3J, ELF2, ELN, ELOF1, ELOVL4, ELP5, EML5, EML6, EMP3, ENHO, ENPP5, ENTPD7, EOMES, EPC1, EPS15, ERC1, ERCC6, ERLIN2, ERP44, ESCO1, ESRP2, ETV6, EVA1A, EXT1, F11R, FABP1, FAM13B, FAM167A, FAM168B, FAM193B, FAM241A, FAM3C, FANCC, FARP2, FAXC, FBXW2, FBXW7, FCHSD1, FEM1B, FER, FERMT2, FGD4, FIGN, FMO1, FNDC5, FOXJ2, FOXO3, FOXP1, FRAS1, FRAT2, FREM1, FREM2, FRK, FRMD4A, FSIP2, FSTL1, FYN, FZD4, FZD5, GABPB1, GABRP, GALNT10, GALNT4, GAN, GARRE1, GCSH, GEMIN2, GLIS2, GLUD1, GM2A, GMFB, GNA13, GNAI2, GNG12, GNS, GOLGA7, GPATCH2, GPC4, GPHRA, GPI, GPR37, GPR85, GPX7, GRAMD1B, GRAP2, GREB1L, GRIN2B, GRIP1, GRPEL2, GSTA4, GSTO2, GTF3C3, GTF3C4, GXYLT2, HAPLN3, HAPSTR1, HAS3, HAT1, HBEGF, HBP1, HDAC10, HDAC4, HDGF, HDIP1, HECW1, HELZ, HEY2, HHIPL1, HIF3A, HINT3, HMCN1, HMGCLL1, HMGCS1, HMGCS2, HMGN3, HNF4G, HNRNPF, HOOK3, HPCAL4, HRK, HS3ST3B1, HTATIP2, ICOS, IDS, IFFO1, IFFO2, IFI30, IFT122, IGF1, IGSF1, IL1RAP, IL2RA, IL33R, IMPDH1, INA, INPP5B, INSIG1, IQCJ, IQCJ-SCHIP1, IQUB, IREB2, ISG20L2, ISL1, ISLR2, ITGA11, ITGB1, JARID2, JAZF1, JMY, JOSD1, KCMF1, KCNC2, KCNC3, KCNJ6, KCNMA1, KCTD20, KCTD3, KCTD5, KDM4B, KDM5A, KDM5B, KDM6B, KIAA1549, KIAA1549L, KIDINS220, KIF20A, KIF26A, KIF26B, KIF5A, KIFC2, KIRREL1, KLF4, KLHDC3, KLHL24, KLHL28, KLHL8, KMT5A, KMT5B, KMT5C, KPNA1, KREMEN2, KY, LAMA2, LAMC1, LAMC2, LARP4, LARP4B, LATS1, LCORL, LENG9, LGALS8, LGMN, LILRA6, LIMS1, LIN7A, LINGO2, LMBR1L, LNPK, LOX, LOXL2, LPL, LRP6, LRRC59, LRRK1, LSM11, LYPLA1, LYSMD1, MAFB, MANEAL, MAP2K4, MAP2K6, MAP4K4, MAP6, MAPK10, MAPRE1, MARCHF1, MARK3, MATCAP2, MBD5, MBTD1, MCIDAS, MCL1, MCU, MDGA2, MDM2, MED12L, MED26, MED28, MEST, METAP2, MEX3B, MFAP3, MGA, MGAT4A, MIB1, MICB, MINAR1, MLF1, MMAA, MMP16, MMP24, MMP8, MOB1A, MOBP, MOG, MORF4L1, MORF4L2, MOSPD2, MPZL3, MRPL17, MSH6, MSL1, MSL3, MST1, MTERF1, MTMR4, MTSS2, MUC22, MUC7, MXD1, MYBL2, MYCN, MYO1E, N4BP2, N4BP2L1, NANOS1, NAP1L3, NAPB, NARF, NAT1, NAV1, NAV2, NAV3, NBEA, NCKAP5L, NCOA3, NDRG4, NDST1, NEDD9, NEXMIF, NF1, NFAT5, NFIA, NFIC, NID1, NID2, NIPSNAP3A, NIPSNAP3B, NIT2, NKAPD1, NKIRAS2, NKRF, NKX6-3, NLRX1, NMI, NNMT, NOL4L, NOPCHAP1, NOVA1, NPAS3, NPHP4, NPM3, NRAS, NRCAM, NSD1, NSD2, NUB1, NUDCD1, NUDT11, NUDT3, NUFIP2, NUP160, OBSL1, OSBP, OSBPL11, OSBPL6, OSTC, OTUD4, OTULIN, OXR1, OXTR, P2RY1, P3H1, PAG1, PALM, PALM2AKAP2, PAN2, PAPOLG, PARP11, PCDH15, PCDHA1, PCDHA10, PCDHA11, PCDHA12, PCDHA13, PCDHA2, PCDHA3, PCDHA4, PCDHA5, PCDHA6, PCDHA7, PCDHA8, PCDHAC1, PCDHAC2, PCGF3, PCYT1B, PDE7B, PDE8A, PDGFA, PDGFB, PDGFC, PDIK1L, PDPN, PDS5B, PEX26, PGAP2, PHACTR2, PHEX, PHLDB2, PHLPP2, PI15, PIK3CB, PIK3R1, PIK3R2, PINX1, PIP5KL1, PITPNM2, PKNOX2, PLAG1, PLEKHA3, PLEKHA8, PLEKHG7, PLP1, PLPPR4, PLPPR5, PLXNA1, PMP22, PNPT1, POC1B-GALNT4, POGLUT2, POLE3, PPIC, PPM1D, PPP1R13B, PPP1R15B, PPP4R3B, PPP6C, PRKAB2, PRPF40A, PRR14L, PRR3, PRRC2C, PRY, PRY2, PSME2, PSME4, PSMF1, PTAR1, PTBP2, PTEN, PTP4A1, PTPN1, PTPRD, PTPRJ, PTX3, PURA, PXDN, PXYLP1, RAB14, RAB15, RAB30, RABEP1, RAET1L, RALA, RALGAPA1, RALGPS1, RAP1A, RAPGEFL1, RAPH1, RBFOX3, RBM26, REL, REPS2, RERE, REST, REV3L, RFLNB, RFX7, RFXAP, RGPD6, RGS1, RHCE, RHOBTB1, RHOT1, RIC1, RIC3, RIOK3, RIPOR2, RIT1, RLF, RMDN3, RMND5A, RNASE13, RNF122, RNF138, RNF141, RNF19A, RNF214, RNF217, RNF39, ROBO1, ROR1, RORA, RRAS2, RTKN2, RTL5, RTL6, RUNX1T1, SAMD13, SAMTOR, SAP30L, SCAMP5, SCAP, SCHIP1, SCLT1, SCML1, SCML2, SCYL2, SDK1, SEC23A, SEPSECS, SEPTIN5, SERBP1, SERPINB9, SERPINH1, SERTAD4, SESTD1, SET, SETDB1, SETDB2, SFPQ, SGCB, SGMS2, SH3BP5L, SH3GLB1, SH3PXD2A, SH3PXD2B, SHROOM2, SIDT1, SIDT2, SIKE1, SIRT1, SLC16A1, SLC16A10, SLC16A14, SLC1A2, SLC22A7, SLC25A13, SLC26A11, SLC30A3, SLC30A7, SLC35B2, SLC36A1, SLC37A1, SLC39A13, SLC44A5, SLC5A8, SLC66A2, SLC6A14, SLC71A2, SLC9A5, SLCO5A1, SLK, SMARCA2, SMARCC1, SMCO1, SMIM17, SMPD3, SMS, SMTNL2, SMURF2, SNAP47, SNIP1, SNRK, SNTB2, SNX24, SNX4, SOX12, SOX6, SP100, SPARC, SPIN4, SPMIP2, SPNS1, SPTAN1, SPTY2D1, SREBF1, SRSF10, SS18L1, ST3GAL6, STARD3, STARD8, STK38L, STMN2, STMP1, STRN4, STX16, STX17, SUB1, SVEP1, SVIL, SYNCRIP, SYPL2, TADA2B, TAF11, TAF5, TANC1, TASOR, TBCCD1, TBL1XR1, TDG, TDRD3, TENM3, TERF1, TESPA1, TET1, TET2, TET3, TFAP2C, TFEB, TFEC, THRA, TIAM1, TIGD5, TIMCC, TIMM44, TIMM8B, TLCD3B, TLL1, TLX2, TM4SF18, TMEM169, TMEM178B, TMEM183A, TMEM212, TMEM236, TMEM65, TMEM86A, TMOD3, TMPRSS3, TMTC3, TNFAIP3, TNFRSF1A, TNFRSF9, TNIK, TNRC18, TNRC6A, TP53INP1, TP53INP2, TPK1, TPM1, TRA2B, TRAF3, TRAF4, TRAM2, TRIB2, TRIM16, TRIM63, TRIM9, TSPAN14, TSPAN8, TSPAN9, TTC31, TTC9, TUBB2A, UACA, UBE2K, UBE2Q1, UBTD2, UBTF, UBXN7, ULBP2, URM1, USF3, USP28, USP29, USP31, USP37, USP49, USP6NL, VANGL1, VASH1, VCPKMT, VEGFA, VGLL1, VIPAS39, VPS13A, VPS33B, VPS37C, VSIR, VSNL1, WBP1L, WDFY1, WDR41, WDR48, WDR75, WWTR1, XDH, XKR4, XKR6, XKR7, XPNPEP1, XPO4, XPO5, YBX3, YPEL2, YRDC, YY1, ZBTB10, ZBTB34, ZBTB37, ZBTB40, ZBTB43, ZBTB46, ZBTB47, ZBTB5, ZC4H2, ZDHHC21, ZDHHC5, ZFP36L1, ZFP91, ZFX, ZHX3, ZIC5, ZKSCAN3, ZKSCAN4, ZKSCAN7, ZMIZ1, ZMYM2, ZNF141, ZNF148, ZNF197, ZNF207, ZNF263, ZNF28, ZNF282, ZNF362, ZNF366, ZNF37A, ZNF382, ZNF396, ZNF469, ZNF512B, ZNF518B, ZNF577, ZNF644, ZNF658, ZNF662, ZNF704, ZNF773, ZNF783, ZNF862, ZSCAN25, ZSCAN30

Column: Table_4.XLSX-miR-29a-3p-Unnamed_1
Caption: Supplementary Table **S4**  Click here for additional data file
Genes (1242): AAR2, ABCB6, ABCE1, ABHD18, ABHD4, ABHD5, ACTN2, ACVR2A, ADA, ADAM12, ADAM19, ADAMTS10, ADAMTS17, ADAMTS18, ADAMTS2, ADAMTS5, ADAMTS7, ADAMTS9, ADCYAP1R1, AFF4, AGO1, AGO2, AGO3, AGPAT4, AHR, AK1, AKAIN1, AKAP13, AKAP19, AKAP5, AKT3, ALKBH6, ALS2, AMER1, AMFR, AMMECR1, AMMECR1L, AMOT, ANK1, ANK3, ANKFY1, ANKRD13B, ANKRD13C, ANKRD27, ANKRD52, ANTXR2, AP1G1, AP1S1, AP3M1, AP4E1, AP5S1, APC, APLNR, AQP4, ARF5, ARFGEF2, ARHGAP31, ARHGAP36, ARHGEF10, ARHGEF4, ARID1B, ARK2C, ARL4A, ARL5B, ARMC8, ARNT, ARPP19, ARRB1, ARRDC3, ARRDC4, ARSB, ARVCF, ASAP2, ASIC1, ASXL3, ATAD2B, ATG14, ATG9A, ATP1B1, ATP1B4, ATP2B2, ATP2B4, ATP5MC3, ATP6V1A, ATRN, ATXN1, B3GALT1, B3GNT5, BACE1, BACH2, BAHD1, BAK1, BAX, BBC3, BCL11B, BCL2L2, BCL7A, BCL9L, BCORL1, BDKRB2, BEAN1, BICD1, BLMH, BLTP3B, BMF, BMP1, BRWD1, BRWD3, BSDC1, BSND, BTBD7, BTG2, C11orf87, C1QTNF6, C1orf21, C1orf226, C21orf91, C5orf15, C5orf24, C9orf72, CA3, CACFD1, CACNA1A, CACNA1B, CACNA1C, CACNG4, CACUL1, CALCR, CALM3, CALU, CAMK2G, CAMK4, CAMKK2, CAMSAP2, CAND1, CAPN7, CASP7, CAV2, CAVIN1, CBX5, CBX6, CCDC117, CCDC28B, CCDC50, CCDC85A, CCDC88A, CCN4, CCNA2, CCND2, CCNJ, CCNL2, CCNT2, CCNYL1, CCSAP, CCSER2, CD276, CDC42, CDC42BPA, CDC42SE1, CDC7, CDCA4, CDK16, CDK6, CDKL2, CELF2, CELF6, CEMIP, CEP41, CEP85L, CEP97, CERS1, CFL2, CHFR, CHIC2, CHMP6, CHSY1, CILP2, CLCN5, CLDN1, CLEC2L, CLK2, CLMN, CLPX, CMPK1, CNIH1, CNNM2, CNOT6, CNOT8, CNR1, COL11A1, COL15A1, COL16A1, COL19A1, COL1A1, COL1A2, COL21A1, COL22A1, COL24A1, COL25A1, COL27A1, COL2A1, COL3A1, COL4A1, COL4A2, COL4A3, COL4A4, COL4A5, COL4A6, COL5A1, COL5A2, COL5A3, COL6A2, COL6A3, COL6A6, COL7A1, COL8A1, COL9A1, COMMD2, CPEB3, CPM, CPS1, CPSF7, CREB5, CRELD1, CRISPLD1, CSGALNACT2, CSPG4, CSRNP2, CTC1, CTDSPL2, CTNNBIP1, CTNND1, CTPS1, CTSF, CUEDC1, CX3CL1, CXADR, CYB561D1, CYCS, CYTH3, DAAM1, DAAM2, DAB1, DAB2IP, DCAF12, DCAF12L1, DCAF7, DCLK3, DCP2, DCUN1D4, DCUN1D5, DCX, DDI2, DDX11, DDX3X, DDX3Y, DDX46, DDX6, DEDD, DENND2C, DENND5B, DENND6A, DGKD, DGKH, DHTKD1, DIABLO, DIAPH2, DICER1, DIO2, DIP2B, DIP2C, DIRAS1, DIXDC1, DLG2, DLGAP2, DNAJB11, DNAJB14, DNAL1, DNM3, DNMT3A, DNMT3B, DOLPP1, DOT1L, DPP4, DPYSL2, DPYSL3, DPYSL5, DRP2, DSC2, DSG3, DTWD2, DTX4, DUSP2, DUSP22, DYNLT1, E2F7, EDC3, EED, EEF1AKMT3, EFNA5, EHD2, EIF2S1, EIF2S2, EIF3J, EIF4E2, EIF4E3, ELAVL4, ELF2, ELMO2, ELN, ELOVL4, EMB, EML4, EML5, EML6, EMP1, EMP2, EMSY, EN1, ENAH, ENHO, ENPP2, ENTPD7, EOMES, EPB41L1, EPB41L4B, EPC1, EPHB3, EPOR, EPS15, ERBIN, ERC1, ERCC6, ERLIN2, ERP44, ETV4, ETV6, EXOC7, EXT1, F11R, FAM124A, FAM131B, FAM13B, FAM167A, FAM168B, FAM184B, FAM193B, FAM241A, FAM3C, FAM53C, FASTK, FAXC, FBN1, FBRS, FBXL18, FBXL20, FBXO28, FBXO42, FBXW2, FBXW7, FBXW9, FCHO1, FEM1A, FEM1B, FERMT2, FGD4, FIGN, FKBP14, FKBP4, FMN1, FMNL3, FNDC5, FOS, FOXJ2, FOXN2, FOXN3, FOXO3, FOXP1, FRAS1, FRAT2, FREM1, FREM2, FRMD4A, FRS2, FSTL1, FTCD, FZD4, FZD5, G3BP1, G6PC1, GAB1, GAB2, GABPB2, GABRB1, GAN, GARRE1, GAS2L3, GAS7, GATC, GEMIN2, GGA1, GGCT, GID4, GID8, GJD2, GLB1L, GLIS2, GLIS3, GLYCTK, GMEB1, GMFB, GNA13, GNB4, GNG12, GNG2, GNS, GOLGA7, GOPC, GPAM, GPCPD1, GPR37, GPR50, GPR85, GPX7, GRAMD1B, GRAP2, GRIN2B, GRIP1, GRM4, GRPEL2, GSK3B, GSTA4, GTPBP2, GXYLT2, H2AX, HAPLN1, HAPLN3, HAPSTR1, HAS2, HAS3, HBEGF, HBP1, HDAC4, HDGF, HDIP1, HECW1, HELZ, HEPACAM, HEY2, HEYL, HIF3A, HIP1, HLF, HMCN1, HMGCR, HMGCS1, HMGN3, HNF4G, HNRNPF, HNRNPUL1, HOMER1, HOOK3, HOXC13, HOXD12, HRK, HS3ST3B1, HSPA4L, HTR6, HTR7, HYCC2, ICOS, ID1, IDE, IFFO1, IFFO2, IFI30, IFNG, IGF1, IGF2BP1, IGSF1, IL10RB, IL17RD, IL1RAP, IL5RA, ILDR2, IMPDH1, INA, ING2, INO80D, INSIG1, INSRR, IQCJ-SCHIP1, IREB2, IRGQ, IRS1, ISG20L2, ISL1, ISLR2, ITGA11, ITGA6, ITGB1, JARID2, JAZF1, JMJD1C, JMY, JOSD1, JPT1, KATNBL1, KBTBD8, KCNC3, KCNIP2, KCNJ12, KCNJ6, KCNK10, KCNRG, KCNV1, KCTD1, KCTD15, KCTD20, KCTD3, KCTD5, KDM2A, KDM4B, KDM5A, KDM5B, KDM5C, KDM6B, KIAA1549, KIAA1549L, KIF26A, KIF26B, KIF3B, KIF5A, KIF5B, KIRREL1, KLF12, KLF4, KLHDC10, KLHDC3, KLHL25, KLHL28, KLHL42, KLHL8, KLHL9, KMT5A, KMT5B, KMT5C, KNOP1, KPNA1, KPNA4, KPNB1, L3MBTL4, LAMA2, LAMC1, LAMTOR1, LARP4B, LASP1, LDLRAD3, LDLRAD4, LDLRAP1, LEP, LGI3, LGSN, LIF, LIG3, LIMS1, LIN7A, LMLN, LMX1A, LNPEP, LOX, LOXL2, LOXL4, LPGAT1, LPL, LRATD2, LRP6, LRPAP1, LRRC28, LRRC58, LRRC59, LSM11, LSM14B, LTBR, LYSMD1, MACROH2A1, MAFB, MAFG, MANEAL, MAP2K6, MAP3K2, MAP4K4, MAP6D1, MAPK10, MAPK8, MAPKBP1, MAPRE1, MAPRE2, MARCHF1, MARCHF7, MARK3, MAT1A, MAT2A, MATCAP1, MATCAP2, MAU2, MAZ, MBD5, MBLAC2, MBTD1, MCL1, MCMBP, MED12L, MED26, MED28, MEGF6, MEST, METAP2, MEX3B, MFAP2, MFAP3, MGA, MGAT4B, MIB1, MIDEAS, MIEF1, MIER3, MIF4GD, MIGA2, MINAR1, MLF1, MLIP, MLLT11, MLXIP, MMD2, MMP16, MMP2, MMP24, MOB1A, MOB1B, MOG, MORF4L1, MOSPD2, MPZL3, MRE11, MRTO4, MSL1, MSTN, MTMR4, MTMR9, MTSS2, MTX3, MXD1, MXI1, MYBL2, MYCN, MYL6, MYO16, MYO18A, N4BP2, N4BP2L1, NAA10, NAA40, NAA60, NANOS1, NANP, NAPB, NARF, NASP, NATD1, NAV1, NAV2, NAV3, NCKAP5, NCKAP5L, NCMAP, NCOA3, NCOA4, NCOR2, NDN, NDST1, NEBL, NECTIN1, NEGR1, NEXMIF, NFAT5, NFATC3, NFATC4, NFIA, NFIB, NFIC, NFIX, NGRN, NHLRC2, NID1, NIPSNAP3A, NIPSNAP3B, NIT2, NKAIN1, NKAPD1, NKIRAS2, NKRF, NLGN3, NLRX1, NOL4L, NOTCH2, NPAS3, NPAS4, NPM3, NRAS, NREP, NRSN1, NSD1, NTNG2, NUCKS1, NUDT11, NUFIP2, NUP160, ONECUT1, ONECUT2, ORAI2, OSBP, OSBPL3, OSBPL6, OSTC, OTUB2, OTUD4, OTULIN, OXTR, P2RX5, P3H1, PAG1, PAIP2, PALM, PALM2AKAP2, PAN2, PAPOLG, PAQR3, PAQR6, PARG, PCDH17, PCDH9, PCDHA1, PCDHA10, PCDHA11, PCDHA12, PCDHA13, PCDHA2, PCDHA3, PCDHA4, PCDHA5, PCDHA6, PCDHA7, PCDHA8, PCDHA9, PCDHAC1, PCDHAC2, PCDHB16, PCGF3, PCSK5, PCYT1B, PDE3A, PDE7A, PDGFB, PDGFC, PDGFRB, PDHX, PDIK1L, PDK4, PDP2, PEAK1, PEG10, PER1, PER3, PEX5, PGAP1, PGAP2, PGM3, PHACTR2, PHC1, PHETA2, PHF21A, PHLDB3, PHLPP2, PI15, PIAS4, PIK3CA, PIK3CB, PIK3R1, PIK3R3, PIP5KL1, PITPNA, PITPNM2, PITPNM3, PLAG1, PLCG2, PLEKHA1, PLEKHA3, PLEKHA8, PLEKHF2, PLGLB1, PLGLB2, PLP1, PLPPR4, PLPPR5, PLXDC2, PLXNA1, PLXNC1, PMP22, POGLUT2, POLE3, POLR1D, POPDC1, PPARD, PPARGC1A, PPIC, PPIP5K2, PPM1D, PPM1E, PPP1R13B, PPP1R15B, PPP1R3D, PPP1R9A, PPP2CA, PPP4R3B, PRELP, PRICKLE2, PRKAB2, PRKG1, PRKRA, PRMT6, PROM1, PROSER1, PRPF40A, PRPH2, PRR14L, PRR3, PRRC2C, PRRT4, PSD2, PTBP3, PTEN, PTHLH, PTP4A1, PTPN1, PTPN4, PTPRD, PTPRK, PTRH2, PURA, PXDN, PXMP4, PXYLP1, QKI, QTMAN, R3HDM4, RAB12, RAB15, RAB27A, RAB30, RAB3C, RAB40C, RAB6B, RAET1L, RALGPS1, RAP1A, RAP1GDS1, RAPGEFL1, RARB, RASAL2, RBAK, RBFOX2, RBMS2, RCC2, RCOR1, REL, REPS2, RERE, REST, REV3L, RFESD, RFLNB, RFX7, RHBDD1, RHOBTB1, RIC1, RIC3, RIC8A, RIOK3, RIPOR2, RIT1, RLF, RLIM, RMND5A, RNF122, RNF138, RNF141, RNF144B, RNF150, RNF152, RNF169, RNF19A, RNF214, RNF217, RNF39, RNPEPL1, ROBO1, RORA, RPS15A, RPS6KA3, RRAS2, RSKR, RTKN2, RTL5, RTL6, RUNX1T1, RYBP, SACK1F, SAMD4A, SAMTOR, SAP30L, SARM1, SBF2, SCAI, SCAMP5, SCHIP1, SCML2, SCN3B, SCN7A, SCYL2, SDK1, SEMA5B, SENP1, SERBP1, SERINC5, SERPINH1, SESN1, SESTD1, SETD5, SETDB1, SETDB2, SFXN3, SGCB, SGK1, SGMS2, SH3BP5L, SH3GLB1, SH3GLB2, SH3PXD2A, SH3PXD2B, SH3RF3, SHISAL1, SHPRH, SHROOM2, SHROOM4, SIAH3, SIDT1, SIDT2, SIKE1, SIRT1, SIX5, SKI, SLC10A7, SLC16A1, SLC16A10, SLC16A14, SLC16A2, SLC16A7, SLC22A7, SLC24A4, SLC25A15, SLC25A22, SLC25A44, SLC25A45, SLC2A14, SLC2A3, SLC30A10, SLC30A3, SLC31A1, SLC36A1, SLC39A13, SLC39A9, SLC43A1, SLC43A2, SLC5A8, SLC6A14, SLC6A17, SLC7A6, SLCO5A1, SLITRK3, SLK, SMARCA2, SMARCC1, SMARCE1, SMIM12, SMIM17, SMPD3, SMS, SMTNL2, SMURF2, SNIP1, SNRK, SNTB2, SNX22, SNX24, SOCS7, SOWAHC, SOX12, SOX6, SP1, SPARC, SPAST, SPATA2L, SPEN, SPNS1, SPRY1, SPRY4, SPSB4, SPTAN1, SPTY2D1, SRGAP2, SRSF10, SS18L1, SSC4D, STAG2, STARD8, STARD9, STAT3, STC1, STK35, STK38L, STMN2, STMP1, STRN, STRN3, STRN4, STT3A, STX16, STX17, SUB1, SUN1, SVEP1, SVIL, SYNCRIP, SYNGAP1, SYPL2, SYT2, SYT7, SYT9, TACC1, TADA2B, TAF11, TAF5, TANC1, TBC1D7, TBCEL, TBX21, TCF4, TDG, TENM3, TET1, TET2, TET3, TFAP2C, TFEB, TFEC, TGFB2, TGIF2, THAP8, THOC1, THPO, THRA, TIAM1, TIGD5, TIMCC, TIMM8B, TLCD3B, TLCD5, TLL1, TMED9, TMEM127, TMEM132A, TMEM151B, TMEM169, TMEM178B, TMEM179B, TMEM183A, TMEM229B, TMEM234, TMEM236, TMEM250, TMEM255A, TMEM259, TMEM33, TMEM44, TMEM65, TMEM86A, TMOD3, TMPRSS3, TMTC3, TMUB2, TNFAIP1, TNFAIP3, TNFRSF11A, TNFRSF1A, TNRC18, TNRC6B, TOP3B, TP53INP1, TP53INP2, TPK1, TPM1, TRAF3, TRAF4, TRAF5, TRAFD1, TRAK2, TRAM2, TRIB2, TRIM24, TRIM63, TRIM66, TRIM9, TRPC6, TSC22D3, TSFM, TSPAN14, TSPAN4, TSPAN9, TTC14, TTC9, TTYH2, TUBB2A, TUBB2B, TUBD1, U2SURP, UACA, UBE2E3, UBE2H, UBE2K, UBFD1, UBIAD1, UBN2, UBTD1, UBTD2, UBTF, UBXN7, UCK2, UNC13B, UNK, UPK1B, URB1, URM1, USF3, USP15, USP2, USP31, USP34, USP37, USP42, USP6NL, VAMP7, VANGL1, VAPB, VASH1, VASH2, VCL, VCPKMT, VEGFA, VHL, VIPAS39, VPS13A, VPS25, VPS36, VPS37C, VTA1, WAC, WASF1, WASF2, WBP1L, WDFY1, WDFY3, WDR26, WDR37, WDR81, WNT10B, WNT8B, WSCD2, XKR4, XKR6, XKR7, XPNPEP1, XPO4, XPO5, XRN1, XXYLT1, YBX3, YPEL2, YRDC, YWHAE, YY1, ZBTB10, ZBTB20, ZBTB21, ZBTB34, ZBTB37, ZBTB40, ZBTB41, ZBTB43, ZBTB46, ZBTB47, ZBTB5, ZBTB8B, ZC4H2, ZCCHC17, ZDHHC21, ZDHHC5, ZER1, ZFP36, ZFP36L1, ZFP91, ZFX, ZFYVE26, ZHX3, ZIC5, ZKSCAN3, ZKSCAN4, ZMIZ1, ZMYM2, ZNF24, ZNF282, ZNF362, ZNF366, ZNF469, ZNF512B, ZNF518B, ZNF532, ZNF609, ZNF641, ZNF704, ZNF852, ZSCAN25

Column: Table_4.XLSX-miR-29a-3p-Unnamed_2
Caption: Supplementary Table **S4**  Click here for additional data file
Genes (627): ABCB6, ABCE1, ABHD4, ABHD5, ADAM12, ADAM19, ADAMTS10, ADAMTS17, ADAMTS18, ADAMTS2, ADAMTS6, ADAMTS7, ADAMTS9, AGPAT4, AHNAK, AHR, AICDA, AKAIN1, AKAP13, AKAP5, AKT2, AKT3, ALKBH3, AMER1, AMMECR1L, AMOT, ANKRD13B, ANKRD13C, ANKRD49, ANKRD52, AOPEP, AP1G1, AP4E1, APPL1, ARHGAP42, ARHGEF19, ARK2C, ARMC8, ARPP19, ARRDC3, ARSF, ARVCF, ASAP2, ATAD2B, ATP1B1, ATP1B4, ATP2B4, ATP5MC1, ATP6V1A, ATRN, B3GNT5, B4GALT6, BACH2, BDH1, BIRC2, BKGD, BLMH, BMF, BRWD3, C11orf87, C1orf198, C2CD4A, C2orf68, C5orf15, C5orf24, CA3, CACNA1C, CALU, CAND1, CAPRIN1, CARD18, CAV2, CBX2, CCDC117, CCN4, CCNA2, CCND2, CCNI2, CCNJ, CCNT2, CCNYL1, CCSER2, CD276, CD93, CDC42, CDC42BPA, CDC42SE1, CDCA4, CDK2, CDK6, CEMIP, CEP68, CGGBP1, CHFR, CHIC2, CHSY1, CILP2, CLDN1, CLEC2L, CLEC7A, CLHC1, CLK2, CLVS1, CMPK1, CNR1, COL11A1, COL15A1, COL19A1, COL21A1, COL22A1, COL25A1, COL2A1, COL3A1, COL4A1, COL4A2, COL4A3, COL4A4, COL4A5, COL4A6, COL5A1, COL5A2, COL5A3, COL6A2, COL6A3, COL7A1, COL9A1, COLGALT2, COMMD2, COQ5, CPEB3, CPM, CPS1, CREB5, CRISPLD1, CSRNP2, CSTB, CTDSPL2, CTNNBIP1, CUEDC1, CYBRD1, DAAM1, DAAM2, DAG1, DAZL, DBT, DCAF12L1, DCAF7, DCP2, DCUN1D4, DCX, DDX3X, DDX46, DENND6A, DGKD, DGKH, DICER1, DIO2, DIP2C, DLG2, DNAJB2, DNMT3A, DNMT3B, DOLPP1, DOT1L, DPYSL3, DPYSL5, DSC2, DTWD2, DTX4, DUSP2, EDC3, EIF4E2, ELF2, ELN, ELOVL4, EML4, EML5, EML6, EMP2, EMSY, ENHO, ENPP2, EOMES, ERC1, ERCC6, FAM167A, FAM168B, FAM241A, FANCE, FBN1, FBXW7, FBXW9, FEM1B, FERMT2, FGD4, FLVCR2, FOS, FOXJ2, FOXN2, FRAS1, FREM1, FREM2, G6PC1, GAB1, GABRP, GALNT4, GCC2, GCSH, GEMIN2, GID8, GIT2, GLIS2, GNA13, GNB4, GNG12, GPATCH2, GPCPD1, GPR37, GPRIN3, GPX7, GRIP1, GRPEL2, GSK3B, GTF3C3, GTF3C4, GXYLT2, HAPLN3, HAPSTR1, HAS3, HBP1, HDAC4, HELZ, HIF3A, HINT3, HMCN1, HMGCR, HMGCS1, HNF4G, HNRNPUL1, HORMAD1, HRK, HS3ST3B1, ID1, IFFO1, IFI30, IFNG, IGF1, IL18R1, IL1RAP, IL36G, ILDR2, ING3, INSIG1, IREB2, ISG20L2, ISLR2, ITGB1, JARID2, JMY, JOSD1, KBTBD8, KCNC2, KCTD15, KCTD20, KCTD5, KDM5B, KDM5D, KIAA1549, KIF24, KIF26A, KIF26B, KLF11, KLF4, KLHDC3, KLHL25, KLHL28, KLHL42, KLHL8, KMT5B, KMT5C, LAMC1, LAMTOR1, LANCL1, LARP4B, LEP, LEPROT, LIF, LIMS1, LOX, LOXL2, LOXL4, LRCH1, LRP6, LYSMD1, MAFG, MAP6, MAPK10, MAPKBP1, MAPRE1, MAPRE2, MAST4, MAT1A, MAT2A, MATCAP1, MAU2, MCL1, MDM2, MED12L, MEGF6, MEST, METAP2, MEX3B, MFAP3, MGA, MIDEAS, MIER3, MINAR1, MLF1, MLLT11, MLXIP, MORF4L1, MORF4L2, MS4A6A, MTMR4, MXD1, MYCN, MYO16, N4BP2L1, NAA40, NANP, NAP1L3, NAPB, NASP, NAT1, NATD1, NAV1, NAV2, NAV3, NCKAP5, NCOA4, NDRG4, NEDD9, NEXMIF, NF2, NFAT5, NFATC3, NFIA, NID1, NKAPD1, NKRF, NKTR, NLGN3, NLRX1, NOL4L, NOTCH2, NPAS3, NREP, NSD1, NUP160, OSBP, OSBPL11, OTUB2, OXR1, P3H1, PAIP2, PAN2, PARG, PCDH17, PCDHA1, PCDHA10, PCDHA11, PCDHA12, PCDHA13, PCDHA2, PCDHA3, PCDHA4, PCDHA5, PCDHA6, PCDHA7, PCDHA8, PCDHA9, PCDHAC1, PCDHAC2, PCGF3, PDGFB, PDGFRA, PDHX, PDIK1L, PDPN, PDRG1, PER3, PEX5, PGAP2, PGBDF, PGM3, PHC1, PHF14, PHF21A, PHLDB3, PI15, PIAS2, PIK3CG, PIK3R1, PIKFYVE, PITPNM2, PLEKHF2, PLP1, PLPPR4, PLPPR5, PLXNA1, PMP22, POC1B-GALNT4, POGLUT2, POLE3, POLI, POLR3H, PPARGC1A, PPIC, PPIF, PPIP5K2, PPM1D, PPM1E, PPP1R13B, PPP1R15B, PPP4R3B, PRDM1, PRICKLE2, PRKRA, PROSER1, PRR14L, PRRC2C, PTBP3, PTEN, PTHLH, PTP4A1, PTPRJ, PTPRK, PTX3, PURG, PXDN, PXYLP1, R3HDM4, RAB30, RAB31, RAB6B, RAP1GDS1, RARB, RASAL2, RCC2, REDIC1, REST, REV3L, RFX7, RGS1, RHOBTB1, RIC1, RIT1, RLF, RMND5A, RNASEL, RND3, RNF138, RNF144B, RNF150, RNF152, RNF19A, RNF39, ROBO1, RPL22, RTL10, RTL6, SAMD4A, SAMTOR, SCML2, SEC11A, SEC24D, SERINC5, SESTD1, SETDB1, SFPQ, SGK1, SGMS2, SH3PXD2A, SH3RF3, SHISAL1, SHPRH, SHROOM2, SIDT1, SIRT1, SLC16A1, SLC25A15, SLC2A14, SLC2A3, SLC30A3, SLC31A1, SLC37A1, SLC4A7, SLC5A8, SLC6A14, SLC71A2, SLC7A6, SMCO1, SMIM17, SMPD3, SMS, SMTNL2, SNX24, SNX4, SNX8, SOHLH1, SOX12, SPAST, SPEN, SPIN4, SPPL2B, SPRY1, SS18L1, SSC4D, STAG2, STARD8, STC1, STMN2, STRN3, STRN4, STX16, STX17, SUB1, SWAP70, SYPL2, TAB1, TAF11, TAF5, TBC1D7, TDG, TESPA1, TET1, TET2, TET3, TFEB, TFEC, TGFB2, THAP2, THBS2, TIMM8B, TLL1, TMEM132A, TMEM135, TMEM151B, TMEM169, TMEM183A, TMEM236, TMEM254, TMEM33, TMEM65, TMOD3, TMPRSS3, TMTC3, TNFAIP3, TNFRSF1A, TNFRSF9, TOMM20, TP53INP1, TPK1, TRAF1, TRAF3, TRAF4, TRAK2, TRIB2, TRIM63, TSPAN14, TUBB2A, TUBB2B, TUBD1, TXNDC16, U2SURP, UBA3, UBE2K, UBIAD1, UBN1, UBTD2, ULBP2, USP34, USP37, USP42, USP6NL, VASH1, VASH2, VEGFA, VPS13C, VPS37C, WASF1, WBP1L, WDFY1, WDR18, WDR26, WDR33, WDR41, XK, XKR6, XKR7, XRN1, YBX3, YPEL2, YTHDF3, ZBTB10, ZBTB34, ZBTB41, ZBTB5, ZDHHC21, ZDHHC5, ZFP36L1, ZFP91, ZHX1, ZHX3, ZMYM2, ZMYM3, ZNF230, ZNF28, ZNF282, ZNF346, ZNF396, ZNF468, ZNF512B, ZNF518B, ZNF704, ZNF761, ZSCAN25

Column: Table_4.XLSX-miR-29a-3p-Unnamed_3
Caption: Supplementary Table **S4**  Click here for additional data file
Genes (335): ABCB6, ABCE1, ABHD4, ADAM12, ADAM19, ADAMTS10, ADAMTS17, ADAMTS18, ADAMTS2, ADAMTS7, ADAMTS9, AKT3, AMER1, AMMECR1L, ANKRD13B, ANKRD13C, ANKRD52, AP1G1, AP4E1, ARK2C, ARMC8, ARRDC3, ARVCF, ASAP2, ATAD2B, ATP6V1A, BACH2, BLMH, BMF, BRWD3, C11orf87, CAV2, CCDC117, CCN4, CCNJ, CCNT2, CCNYL1, CCSER2, CDC42, CDC42BPA, CDK6, CHFR, CHIC2, CHSY1, CILP2, CLDN1, CLEC2L, CLK2, CMPK1, COL11A1, COL15A1, COL19A1, COL21A1, COL22A1, COL25A1, COL2A1, COL3A1, COL4A1, COL4A2, COL4A3, COL4A4, COL4A5, COL4A6, COL5A1, COL5A2, COL5A3, COL6A3, COL7A1, COL9A1, COMMD2, CPEB3, CPS1, CREB5, CRISPLD1, CSRNP2, CTDSPL2, CTNNBIP1, CUEDC1, DAAM1, DCAF12L1, DCP2, DCUN1D4, DCX, DDX3X, DGKD, DGKH, DICER1, DIO2, DIP2C, DLG2, DNMT3A, DNMT3B, DOLPP1, DOT1L, DPYSL5, DTX4, ELF2, ELN, ELOVL4, EML5, EML6, ENHO, EOMES, ERC1, ERCC6, FAM167A, FAM168B, FAM241A, FBXW7, FEM1B, FERMT2, FGD4, FOXJ2, FRAS1, FREM1, FREM2, GEMIN2, GLIS2, GNA13, GNG12, GPR37, GPX7, GRIP1, GRPEL2, GXYLT2, HAPLN3, HAPSTR1, HAS3, HBP1, HDAC4, HELZ, HIF3A, HMCN1, HMGCS1, HNF4G, HRK, HS3ST3B1, IFFO1, IFI30, IGF1, IL1RAP, INSIG1, IREB2, ISG20L2, ISLR2, ITGB1, JARID2, JMY, JOSD1, KCTD20, KCTD5, KDM5B, KIAA1549, KIF26A, KIF26B, KLF4, KLHDC3, KLHL28, KLHL8, KMT5B, KMT5C, LAMC1, LARP4B, LIMS1, LOX, LOXL2, LRP6, LYSMD1, MAPK10, MAPRE1, MCL1, MED12L, MEST, METAP2, MEX3B, MFAP3, MGA, MINAR1, MLF1, MORF4L1, MTMR4, MXD1, MYCN, N4BP2L1, NAPB, NAV1, NAV2, NAV3, NEXMIF, NFAT5, NFIA, NID1, NKAPD1, NKRF, NLRX1, NOL4L, NPAS3, NSD1, NUP160, OSBP, P3H1, PAN2, PCDHA1, PCDHA10, PCDHA11, PCDHA12, PCDHA13, PCDHA2, PCDHA3, PCDHA4, PCDHA5, PCDHA6, PCDHA7, PCDHA8, PCDHAC1, PCDHAC2, PCGF3, PDGFB, PDIK1L, PGAP2, PI15, PIK3R1, PITPNM2, PLP1, PLPPR4, PLPPR5, PLXNA1, PMP22, POGLUT2, POLE3, PPIC, PPM1D, PPP1R13B, PPP1R15B, PPP4R3B, PRR14L, PRRC2C, PTEN, PTP4A1, PXDN, RAB30, REST, REV3L, RFX7, RHOBTB1, RIC1, RIT1, RLF, RMND5A, RNF138, RNF19A, RNF39, ROBO1, RTL6, SAMTOR, SCML2, SESTD1, SETDB1, SGMS2, SH3PXD2A, SHROOM2, SIDT1, SIRT1, SLC16A1, SLC30A3, SLC5A8, SLC6A14, SMIM17, SMPD3, SMS, SMTNL2, SNX24, SOX12, SS18L1, STARD8, STMN2, STRN4, STX16, STX17, SUB1, SYPL2, TAF11, TAF5, TDG, TET1, TET2, TET3, TFEB, TFEC, TIMM8B, TLL1, TMEM169, TMEM183A, TMEM236, TMEM65, TMOD3, TMPRSS3, TMTC3, TNFAIP3, TNFRSF1A, TP53INP1, TPK1, TRAF3, TRAF4, TRIB2, TRIM63, TSPAN14, TUBB2A, UBE2K, UBTD2, USP37, USP6NL, VASH1, VEGFA, VPS37C, WBP1L, WDFY1, XKR6, XKR7, YBX3, YPEL2, ZBTB10, ZBTB34, ZBTB5, ZDHHC21, ZDHHC5, ZFP36L1, ZFP91, ZHX3, ZMYM2, ZNF282, ZNF512B, ZNF518B, ZNF704, ZSCAN25
